Paper: PMC9791200
Source: Rummagene, which extracts columns of genes from supplementary tables. Genes are given as human symbols even where the study used another organism, and not in the table's order.

Column: fnins-16-1075141.nxml--Protein
Caption: studies indicate that MQC-associated proteins are suitable as therapeutic pharmaceutical targets for brain disorders (**Table 2**)  Mitochondrial quality control (MQC)-associated proteins and therapeutic agents in brain diseases.aMitochondrial morphologyDrp1Fis1OPA1MFN1MFN2MiD49MiD51MFFMitophagyPINK1ParkinFUNDC1ULK1TBK1BNIP3NIXPGAM5Beclin 1Beclin 2SIRT1Mitochondrial proteasesp97 (VCP)LONP1AFG3L2YME1L1
Genes (7): HDAC6 YME1L1 LONP1 PINK1 OPA1 MFN2 AFG3L2

Column: fnins-16-1075141.nxml--Target
Genes (15): BNIP3 FUNDC1 BNIP3L TBK1 SIRT1 MFN1 PGAM5 MFN2 MFF YME1L1 AFG3L2 PINK1 OPA1 LONP1 ULK1
